Gene lists read by software from the paper's tables and supplementary files (Rummagene). Names were converted to human gene symbols, whatever the organism studied; row order is not kept.

Genes (20): JMY, CCT3, HNRNPA2B1, PGR, MVK, NRG1, TNF, FBXW11, MACIR, MYC, GDF9, BCL2A1, COL4A1, NFYA, TMPO, TP53, KAT8, COL1A1, GGPS1, NPR2
Column: animals-14-03538.nxml-Table_1-Gene

Paper: PMC11640850
